Paper: PMC7200626
Source: Rummagene, which extracts columns of genes from supplementary tables. Genes are given as human symbols even where the study used another organism, and not in the table's order.

Column: BCJ-477-1525.nxml--Kinase
Caption: R-spine which, unusually, has Leu residues at both positions RS3 (L86) and RS2 (L180) (**Table 1**)  Composition of the R-spines from human NEK and PLK family kinasesNEK1NEK2NEK3NEK4NEK5NEK6NEK7NEK8NEK9NEK10NEK11PLK1PLK2PLK3PLK4BRAFNEK7SRS
Genes (16): BRAF, NEK1, NEK10, NEK11, NEK2, NEK3, NEK4, NEK5, NEK6, NEK7, NEK8, NEK9, PLK1, PLK2, PLK3, PLK4
